Source: Rummagene, which extracts columns of genes from supplementary tables. Genes are given as human symbols even where the study used another organism, and not in the table's order.

Genes (7): AKT1 CLK1 KDR PDGFRB PIM1 PRKD1 PRKG1
Column: 12859_2022_Article_4663.nxml--Family
Caption: [26]. The results of the performance indexes of the model are summarized in Table **1**  Summary of the performance tables and collected data sets for 10 kinase familiesVEGFRPDGFRJAKFGFRAKTPKGPIMPKDCLKGSK

Paper: PMC9011936
